Paper: PMC7200701
Gene lists read by software from the paper's tables and supplementary files (Rummagene). Names were converted to human gene symbols, whatever the organism studied; row order is not kept.

Column: 41598_2020_Article_64614.nxml--Gene_Symbol
Caption: In our high-resolution shotgun proteomic analysis, 46**2**  Exclusive proteins identified by at least two unique peptides in healthy patientsCD63CHIT1CLIC3CTSADNAJB1ERAP1HCLS1IGHV2–70DIGHV3OR15–7NAGAPDIA4PDLIM1PPP1R7PSMA3PTBP1TUBA4A
Genes (14): CD63, CHIT1, CLIC3, CTSA, DNAJB1, ERAP1, HCLS1, NAGA, PDIA4, PDLIM1, PPP1R7, PSMA3, PTBP1, TUBA4A
